Paper: PMC9727409
Source: Rummagene, which extracts columns of genes from supplementary tables. Genes are given as human symbols even where the study used another organism, and not in the table's order.

Column: Data_Sheet_7.xlsx-Sheet1-Node1; Data_Sheet_6.xlsx-Sheet1-Drug-Gene; Data_Sheet_6.xlsx-Sheet1-Unnamed_1; Data_Sheet_6.xlsx-Sheet1-Unnamed_3
Caption: Hub gene (Supplementary Data Sheet 6) and analysed the interactions between genes and drugs (**Supplementary Data Sheet 7**)  Click here for additional data file
Genes (7): BRD4 CDKN2A PPARD P4HB HMGB1 BAP1 ALOX15B

Column: Data_Sheet_1.xlsx-Sheet1-Gene
Caption: was extracted to build a Ferroptosis-related gene expression matrix. A total of 138 FRDEGs (**Supplementary Data Sheet 1**)  Click here for additional data file
Genes (137): SIRT1 PARP16 PROK2 IFNA16 PLA2G6 NT5DC2 MAP1LC3A LONP1 LIFR NOX5 PEBP1 MAPK3 HSF1 POR MAP3K11 KIF20A CFL1 FXN ATG4D HSPB1 WIPI1 BRD2 SLC25A28 MUC1 MGST1 SAT1 ADIPOQ SMAD7 PARP10 NR5A2 IFNA6 QSOX1 BAP1 BRPF1 SNX5 TNFAIP3 CDCA3 MIB2 GDF15 YAP1 STAT3 NOX3 PARP3 EPAS1 IFNA17 SESN2 IFNA13 TMSB4X BCAT2 EGFR DDR2 OTUB1 WWTR1 NOX1 CDKN1A SIRT6 SQSTM1 GSTM1 SLC40A1 KLF2 PML DHODH SLC1A5 IFNA21 RELA TFAM BRD3 DPEP1 RARRES2 ALOX15B TRIM21 AQP5 PARP9 CA9 TP53 TERT PRDX6 FZD7 PRKCA TFR2 IFNA5 TRIM26 ZFP36 PROM2 FURIN MT1G SENP1 ACVR1B PARP4 NDRG1 TRIB2 PDSS2 DUOX2 PPARD NR4A1 ALOXE3 P4HB IFNA2 PARP14 TGFB1 PEX6 SLC7A11 RPL8 PTPN6 STK11 CD82 IFNA7 PTPN18 CDKN2A AQP3 FOXO4 ACSF2 LPIN1 G6PD TFAP2A PHF21A FTL FADS2 COX4I2 SLC3A2 CBS PEX3 NFE2L2 AQP8 NUPR1 PPP1R13L LCE2C BRD4 PPARA ADAMTS13 FTMT MDM2 PRDX1 CREB1 SOX2 HMGB1 RICTOR
